Source: Rummagene, which extracts columns of genes from supplementary tables. Genes are given as human symbols even where the study used another organism, and not in the table's order.

Genes (6): ACE2 CTSB CTSL FURIN SLC6A19 TMPRSS2
Column: 42003_2021_2453_MOESM3_ESM.xlsx-Fig_1i-Unnamed_0
Caption: marker demonstrated that hESC-CM populations were >95% pure (Supplementary Fig. 2 and Supplementary videos #**1**)  Supplementary Data 1

Paper: PMC8322398
